Paper: PMC9742658
Source: Rummagene, which extracts columns of genes from supplementary tables. Genes are given as human symbols even where the study used another organism, and not in the table's order.

Column: 10020_2022_583_MOESM1_ESM.docx-0-Gene_name
Caption: annotation of functional domains was retrieved through the Pfam 32.0 platform (El-Gebali et al. 20**1**)  Additional file 1: Table S1. Genes in which sequence variants or abnormal mRNA expression were previously associated with MIS-C (Lee et al. 2020; Chou et al. 2021; Beckmann et al. 2021; Abolhassani et al. 2022; Vagrecha et al. 2022) and genes for which genome-wide studies found association with Kawasaki disease (Sancho-Shimizu et al. 2021)
Genes (27): AP3B1, BLK, CASP3, CD40, CYBB, DOCK8, FCGR2A, GZMA, HLA-DOB, HLA-DQB1, IFNAR1, ITPKC, KLRD1, LOC105375012, LTA, LYST, MYBL1, PGBD1, PRF1, S1PR5, SH2D1B, SOCS1, STXBP2, TBX21, TGFBR3, UNC13D, XIAP

Column: 10020_2022_583_MOESM6_ESM.docx-0-Gene
Caption: Few studies focusing on monogenic causes for MIS-C development have been conducted (Additional file **6**)  Additional file 6: Table S6. Previous host genetic variants described in patients with MIS-C by whole exome sequencing or immune-gene-panel
Genes (10): AP3B1, CYBB, DOCK8, IFNAR1, LYST, PRF1, SOCS1, STXBP2, UNC13D, XIAP
